Paper: PMC7710300
Source: Rummagene, which extracts columns of genes from supplementary tables. Genes are given as human symbols even where the study used another organism, and not in the table's order.

Column: jciinsight-5-143003-s067.xlsx-Sheet1-GENE
Caption: supplemental Table 6
Genes (45): SUGT1 HMGN1 ENOPH1 ARPC1A DDX19A PPA1 NELFA BCCIP TRIM29 VRK1 ZNF326 AASDHPPT THOC2 RHOT2 KRT7 PDCD4 ITGA6 CCDC124 HDGFL2 LYPD3 SRRM1 CST6 PYCR1 FERMT3 CRABP1 PLAA CDKN2AIP MTAP TUBB8 RBM4 SERPINB5 PELP1 CHGA CALML5 GNAO1 CPSF6 PRP4K IMPA1 DDX39A PCSK1N MAP4K4 FLAD1 ADIRF NTPCR NT5DC3
